Paper: PMC6311327
Source: Rummagene, which extracts columns of genes from supplementary tables. Genes are given as human symbols even where the study used another organism, and not in the table's order.

Column: prbm-12-023.nxml--Extracted_factor
Caption: table shows Cronbach’s alpha values and the names of the ten extracted factors, see **Table 3**  Extracted factors of health-related behavior: reliability (N=1,664)F1F2F3F4F5F6F7F8F9F10
Genes (8): F8, F10, F3, F2, F5, F9, F7, ATP5PF
